Source: Rummagene, which extracts columns of genes from supplementary tables. Genes are given as human symbols even where the study used another organism, and not in the table's order.

Genes (72): ACKR1, CD3E, C1QC, HLA-DRA, MMP11, JCHAIN, RNASE1, HSPG2, MUCL1, APOC1, LYZ, IL1B, IFITM3, CALML5, TSC22D3, COL1A1, RGCC, MGP, CTSB, MIEN1, CCL5, DBI, KLRD1, HLA-DQA1, KRT19, IGFBP4, HLA-DRB1, HLA-DRB5, S100A8, SPARC, HLA-DPA1, KRT7, S100A9, CD24, CTHRC1, COL1A2, C1QB, LTB, LUM, TNFAIP3, IFI27, DCN, GZMB, G0S2, BTG1, CCL4, CTSW, ANXA1, CST7, TYROBP, XCL1, FTL, RAMP2, SCGB2A2, CST3, POSTN, SPARCL1, SPP1, APOE, HLA-DPB1, SFRP2, CD74, NKG7, C1QA, SARAF, IL7R, COL3A1, XCL2, GNLY, CD3D, PLVAP, IGFBP7
Column: biol-2022-0899.nxml-Table_2-Gene

Paper: PMC11282918
